Paper: PMC8058065 (part 1 of 2)
Source: Rummagene, which extracts columns of genes from supplementary tables. Genes are given as human symbols even where the study used another organism, and not in the table's order.

Column: 41467_2021_22544_MOESM15_ESM.xlsx-Fig_S4d-ensembl_gene
Genes (490): ABCC1, ACP6, ACSL1, ACSL3, ADAM19, ADAMTS7, ADO, ADRA2C, AGBL3, AGTPBP1, AHR, AJUBA, ALCAM, ALDH1A3, ALKBH2, ALPK3, ALS2, AMD1, AMIGO2, AMN1, ANK1, ANKIB1, ANKRD46, ANO6, ANXA1, ANXA3, AP1S3, APCDD1, AQP6, AREG, ARG2, ARHGAP23, ARL4C, ARMH4, ARVCF, ASAP1, ASB1, ASB4, ASB9, ASCL2, ASIC1, ATP13A3, ATXN1, AUTS2, AVL9, AXIN2, BBX, BIN1, BMP4, BMP7, BRSK1, BTN1A1, CAB39L, CABLES1, CABYR, CACHD1, CADPS, CALB2, CALCA, CAPN14, CASK, CBX2, CBX8, CCDC134, CCDC167, CCNP, CCSER2, CD46, CDH13, CDH26, CDKL3, CDKN3, CDR2, CDS2, CEACAM8, CEMIP, CEP20, CEP250, CEP72, CFAP20DC, CGREF1, CHAF1B, CHD6, CHST15, CIMIP2C, CITED1, CKAP2L, CLCN5, CLDN16, CLIC4, CLMB, CMTM7, COL6A1, COLGALT2, CORO1C, CPVL, CRKL, CSGALNACT1, CSGALNACT2, CTSV, CTTNBP2, CYP1B1, DACH1, DCLRE1A, DDX18, DEK, DEPDC1B, DGKE, DIRAS2, DLX6, DNAH12, DPEP1, DPY19L1, DRAM1, DRD2, EDAR, EGLN3, EHD3, ELFN2, ELP1, EPB41L2, EPHX4, EREG, ETS2, EVX1, F2R, FABP6, FAM171B, FAM184A, FAM217B, FARP1, FAT1, FBXO33, FCGR2A, FDPS, FGD3, FGFRL1, FHIP2A, FHL3, FJX1, FMNL2, FMNL3, FOXD1, FOXL1, FOXN2, FOXQ1, FZD7, GALNT6, GAPVD1, GBE1, GDPD5, GLCCI1, GLO1, GLS, GNA12, GOLGA7B, GPATCH2L, GPBP1, GPCPD1, GPSM2, GRHL3, GRIN2B, GRK3, GRK5, GSK3B, GTF3C3, GULP1, HAS2, HAS3, HAUS5, HAUS6, HEXIM2, HHEX, HIP1, HLCS, HM13, HOXB8, HPS3, HSF2, HSPA12A, HSPA9, IDI1, IFNAR2, IGFL4, IL1A, IL1RAP, IL33, INPP4A, INSIG1, INSIG2, IRAK2, IRX5, ISM1, ITGA6, KAZALD1, KCNH2, KCNMB4, KDM3A, KIF2C, KIRREL1, KIZ, KLF7, KLHL42, KLK10, KLK6, KLK7, KRR1, KRT80, KSR1, KYAT1, LAMA4, LAMB1, LAMC1, LARP6, LCA5, LDLRAD3, LGI2, LMCD1, LMTK3, LPIN2, LRATD2, LRP4, LRP6, LSM8, LYN, MALRD1, MAP1B, MAP4K2, MAP4K3, MAPKBP1, MAT1A, MATCAP2, MBNL2, MED13, MEGF6, MGAT5, MKLN1, MLXIPL, MMP7, MORC4, MOSPD2, MRPL36, MRPL50, MRPS6, MSI2, MSX2, MTAP, MTCL1, MTHFD1L, MX2, MYBL1, MYC, NAA30, NAP1L1, NCKAP5L, NCOA3, NCOR2, NEBL, NEDD4, NFAT5, NFE2L3, NFIL3, NKD1, NKD2, NMD3, NMNAT2, NPAS2, NPNT, NR2C2, NR2F1, NR6A1, NRCAM, NRP1, NUFIP1, NXN, NXPH3, OGFR, OSBPL10, OSBPL3, OSR1, OTUB2, OTX1, OXTR, PALD1, PARD6B, PATL1, PAX9, PCDH19, PCMTD2, PDK1, PDK3, PELI1, PFDN1, PGAP1, PHC2, PHF19, PHKA1, PHLDA1, PHOSPHO1, PIK3R3, PIR, PITX1, PIWIL1, PKM, PLA2G4C, PLAU, PLB1, PLEKHA1, PLEKHS1, PLOD2, PLOD3, POFUT2, POMGNT2, PPM1H, PPP1R3B, PPP1R3D, PRDM16, PRKD3, PRNP, PROX1, PRSS23, PSMC2, PSMD12, PSPH, PSTPIP2, PTCH1, PTCHD1, PTPN12, PXDC1, QPCT, QSOX2, RAB11FIP2, RAB30, RAD23B, RAD51B, RALGAPB, RAPGEF4, RASA1, RASA3, RASL10B, RASSF10, RBBP8NL, RBCK1, RBM41, RBMX2, RBPMS, RESF1, RFC3, RFC4, RGL1, RGMB, RGS14, RINT1, RMP64, RNF128, RNF43, RORA, RPF2, RPRD1B, RRP1, RUSC2, SALL4, SAMD4A, SCD5, SDAD1, SEC14L1, SEMA4D, SEMA4F, SEPHS1, SERPINE2, SERPINI1, SH3BP4, SIM2, SINHCAF, SIX1, SIX4, SKAP1, SLC25A51, SLC29A1, SLC2A1, SLC2A12, SLC4A8, SLC5A9, SLC6A6, SLC7A11, SLC7A5, SLC7A7, SLCO3A1, SMKR1, SMOC1, SMOC2, SNAI1, SNAPC1, SND1, SNTB1, SNTB2, SNX13, SNX25, SOBP, SOCS5, SOCS7, SORBS1, SOX4, SOX9, SPIN4, SS18L2, ST3GAL1, ST3GAL5, ST8SIA6, STAT5B, STK26, STK32C, STK38L, STX16, SUCO, TBC1D4, TBX3, TBXAS1, TCF7, TERF1, TESC, TET1, TEX30, TFF2, TGFB2, TGFBR2, THBS2, TIMP3, TKT, TLE3, TLR4, TM4SF1, TMEM150C, TMEM170B, TMEM182, TMEM229B, TMEM70, TMEM9, TMPRSS13, TNFRSF10C, TNFRSF19, TNFRSF1B, TNFSF15, TPD52L2, TPRG1, TRAF1, TRAF5, TRIB2, TRIB3, TRIL, TRIM24, TRIM56, TRPM3, TRUB1, TSEN2, TSNARE1, TSPAN5, TSPAN9, TSPEAR, TTC9, TYW5, UBE2H, UBE3C, UBTD1, UGT1A6, UNC5A, USP27X, VASH2, VDAC1, VEGFA, VWA2, WDFY2, WDR5B, WDR75, WNT7B, WWC2, WWTR1, XRCC2, ZBTB39, ZC3H15, ZDHHC20, ZFAND5, ZMYND8, ZNF267, ZNF316, ZNF473, ZNF488, ZNF621, ZNF696, ZSCAN2

Column: 41467_2021_22544_MOESM15_ESM.xlsx-Fig_S6a-Unnamed_0
Genes (69): ABCC1, ACSL3, AHR, AMD1, ARHGAP23, AUTS2, AVL9, CDH13, CDH26, CDKN3, CEP20, CLCN5, CLDN16, CMTM7, CRKL, CTTNBP2, DNAH12, ELP1, EREG, FABP6, FJX1, FOXQ1, GPSM2, GRIN2B, GRK5, HAS2, HAUS5, HOXB8, HPS3, INSIG1, ITGA6, LCA5, LDLRAD3, MATCAP2, MGAT5, MSI2, MSX2, MYBL1, MYC, NEBL, NEDD4, OSBPL3, PCMTD2, PHLDA1, PPM1H, PROX1, RAPGEF4, RBPMS, RFC3, RPF2, SALL4, SH3BP4, SKAP1, SLC6A6, SLC7A11, SMKR1, SNTB1, SOCS7, SOX4, TBX3, TGFBR2, TNFRSF10C, TRAF1, TRIM24, UBE2H, VDAC1, WWTR1, ZDHHC20, ZNF488

Column: 41467_2021_22544_MOESM13_ESM.xlsx-Sheet1-Supplementary_Data_10_Gene_lists_used_for_combined_score_analysis
Caption: score is computed. Combined scores were created for a stemness gene set (Supplementary Data **10**)  Supplementary Data 10
Genes (28): AQP1, AXIN2, BMI1, CD44, CDCA7, CDK6, CFTR, CXCL2, DPP4, EGFR, EPHB2, ETS2, EZH2, FERMT1, GPX2, HES1, LGR5, LRIG1, MYC, OLFM4, RGMB, RNF43, SLC12A2, SMOC2, STMN1, TSPAN6, UGT8, VEGFA

Column: 41467_2021_22544_MOESM13_ESM.xlsx-Sheet1-Unnamed_1
Caption: score is computed. Combined scores were created for a stemness gene set (Supplementary Data **10**)  Supplementary Data 10
Genes (9): BNIP3, CA9, HIF1A, HK2, PDK1, PFKP, SLC2A1, SLC2A3, VEGFA

Column: 41467_2021_22544_MOESM5_ESM.xlsx-Sheet1-Supplementary_Data_2_Highly_variable_immune-_and_stromal-related_genes_in_CRC_samples
Caption: that the transcriptional specificities of each individual tumor, captured by the second principal component (PC**2**)  Supplementary Data 2
Genes (35): CA9, CACNG4, CCL3, CR2, CXCL10, CXCL11, CXCL13, CXCL14, CXCL5, CXCL8, CXCL9, CXCR4, ENG, EPHB1, GNB4, HLA-DPA1, HLA-DQB1, IFI44, IFI44L, ITGA5, MMP7, NOS3, NRP2, OSM, PLA2G12B, PLA2G2A, PLA2G3, PLA2G4A, PPBP, PTGS2, REN, SBSPON, SERPINB5, SHC3, TIMP3

Column: 41467_2021_22544_MOESM9_ESM.xlsx-Active_protein_coding_anno-Unnamed_13
Caption: or using the nearest protein-coding gene overlapping a ChromHMM-defined active promoter state (Supplementary Data **6**)  Supplementary Data 6
Genes (1284): A4GALT, ABCD3, ABHD17C, ABHD2, ABHD6, ACO1, ACOX2, ACSL1, ACSL5, ACSS3, ADAM10, ADAM12, ADAM19, ADAM22, ADAM32, ADAMTS15, ADAMTS7, ADCK1, ADGRA3, ADGRB3, ADGRE5, ADGRF3, ADGRL2, ADO, ADRA1D, ADRA2C, AFDN, AGAP1, AGMO, AGR3, AGTPBP1, AHR, AK5, AKAIN1, AKAP7, AKR1D1, ALCAM, ALDH1A1, ALKAL1, ALKAL2, ALS2, AMIGO2, AMN1, AMOT, AMZ1, ANAPC13, ANAPC5, ANK1, ANKIB1, ANKRD22, ANKRD46, ANO4, ANO6, ANOS1, ANXA1, AOPEP, AP1S3, AP4E1, APCDD1, API5, APMAP, AREG, ARG2, ARHGAP18, ARHGAP21, ARHGAP25, ARHGAP40, ARHGAP5, ARHGAP6, ARHGDIB, ARHGEF16, ARL4C, ARL6IP5, ARMH1, ARMH3, ARMH4, ARPC2, ARRDC3, ARRDC4, ARSB, ARSJ, ARVCF, ASAP1, ASB1, ASB4, ASB9, ASCC3, ASCL2, ASPM, ASPSCR1, ATF7IP, ATL2, ATP13A3, ATP1A1, ATP1B1, ATP23, ATP2A2, ATP2B1, ATP5PO, ATP6V1E1, ATP7A, ATP9A, ATPSCKMT, ATRAID, ATXN1, ATXN7L1, ATXN7L3B, AUTS2, AVL9, AXIN2, B3GALT2, B4GALT4, B4GALT5, BACH2, BAMBI, BANP, BARHL2, BARX2, BBS2, BBX, BCAR3, BCAS3, BCHE, BCL11A, BCL11B, BCOR, BEAN1, BICC1, BIN1, BMERB1, BMP2, BMP2K, BMP4, BMP7, BMPER, BOD1L1, BTBD3, BTC, BTG1, BTG3, BUD13, BZW1, C11orf58, C16orf95, C1GALT1C1, C1orf87, C2CD4B, C2orf92, C5orf15, C6orf141, C9, C9orf43, CAB39L, CABLES1, CABYR, CACHD1, CACNA2D1, CACNA2D3, CACNG2, CACUL1, CADM1, CADPS, CALB2, CALCA, CALM1, CALN1, CAMK2G, CAMTA1, CAND2, CAPN14, CAPN6, CAPS2, CAPZB, CASK, CASP7, CASS4, CBLB, CBR1, CCDC134, CCDC167, CCDC170, CCDC180, CCDC28A, CCDC34, CCDC68, CCDC71L, CCDC89, CCL24, CCN2, CCSER1, CCSER2, CCZ1B, CD46, CDADC1, CDC25A, CDC50B, CDC7, CDH11, CDH13, CDH26, CDIN1, CDK5RAP3, CDKAL1, CDKL3, CDKN2AIP, CDKN3, CDS2, CDX2, CEBPB, CEMIP, CENPE, CEP112, CEP162, CEP250, CEP43, CEP72, CFAP20DC, CFAP57, CFAP58, CFAP61, CHAC2, CHAF1B, CHD6, CHIC2, CHMP2B, CHMP6, CHN1, CHORDC1, CHPT1, CHRM3, CHST15, CILK1, CIMIP1, CIMIP2C, CITED4, CLDN16, CLIC4, CLIC6, CLMB, CMC1, CMPK2, CMTM7, CMTM8, CNIH3, CNOT6L, CNTN4, CNTN5, COBL, COBLL1, COL18A1, COL6A1, COLEC12, COLGALT2, COMMD2, COMMD7, COX7C, COXFA4, CPA6, CPVL, CROT, CRPPA, CRTAC1, CRY2, CRYBG3, CSGALNACT1, CSMD2, CST3, CTDSP2, CTSV, CTTNBP2, CUEDC1, CXCL14, CXXC5, CYP4X1, CYTH1, DAAM1, DACH1, DACH2, DACT2, DCPS, DDX18, DEK, DENND1A, DEPDC1B, DGKE, DHX35, DIAPH3, DIPK2A, DIRAS2, DKK1, DLG2, DLX1, DMRT2, DNAAF11, DNAH12, DNAH6, DNAH7, DOCK1, DOCK3, DOK5, DORIP1, DPEP1, DPH6, DPP4, DPPA2, DRAM1, DRC1, DRD1, DRD2, DUSP22, DUSP26, DUSP6, DZIP1, E2F7, E2F8, EBF2, EDAR, EDEM1, EEIG1, EFHC2, EFNB2, EGLN3, EHD3, EHD4, EIF4H, EIPR1, ELAVL2, ELMO1, ELP1, EMC2, EML1, EML6, EMP1, ENPP3, ENTPD6, EPB41L2, EPG5, EPHA5, EPHA6, EPHX4, EPM2A, EPS15, ERCC6L2, ERG, ERGIC2, ERGIC3, ERRFI1, ESX1, ETV6, EVI5, EVX1, EXOC1, EXOC3, EXOC4, EYA1, F2R, FAM110B, FAM171B, FAM174B, FAM217B, FANCL, FARP1, FAT1, FBLN1, FBXO33, FBXW7, FGD3, FGF19, FGF9, FGFBP1, FGFBP3, FGFRL1, FHIP2A, FHL2, FHL3, FIGN, FLRT3, FLT1, FLT3, FMNL2, FNDC3B, FOXA2, FOXB1, FOXD1, FOXF1, FOXL1, FOXN2, FOXN3, FOXO1, FOXQ1, FRA10AC1, FREM2, FRMD5, FSD1L, FSTL4, FUBP3, FZD7, FZD8, GADD45B, GADL1, GALNT10, GALNT13, GALNT5, GALNT6, GAPVD1, GAREM1, GASK1B, GATA3, GATA5, GATB, GBE1, GCA, GCOM1, GDF10, GDNF, GDPD5, GFI1, GIN1, GJB5, GK, GLCE, GLDC, GLIPR1L1, GLIS1, GLO1, GLRA2, GLRX3, GLS, GLUD2, GMNN, GNA12, GNG12, GNG7, GOLGA7B, GOLIM4, GOT2, GPATCH2L, GPBP1, GPC1, GPC4, GPC5, GPCPD1, GPKOW, GPR156, GPR6, GREB1L, GRHL3, GRIK4, GRIN2B, GRK3, GRK5, GRM7, GRM8, GSK3B, GSTK1, GTF3C3, GUCA2A, GULP1, HAAO, HAS2, HAS3, HAUS5, HAUS6, HAVCR1, HCCS, HDAC4, HES1, HEXB, HEXIM2, HHEX, HIBCH, HIP1, HIVEP3, HLCS, HMGCLL1, HMX1, HMX3, HNRNPA2B1, HNRNPA3, HPDL, HRH2, HS3ST1, HS3ST5, HS6ST1, HSF2, HSPA14, HSPA6, HSPA9, HSPG2, HTATIP2, HTR1B, HTRA4, IBTK, ICE2, ICMT, ID2, ID4, IDI1, IFI44, IFNAR2, IFT54, IGFBP3, IGFL4, IL1B, IL1RAP, IL1RAPL1, IL22RA1, IL33, INPP4A, INPP4B, INPP5K, INSIG1, INSIG2, INSM1, IPMK, IPO8, IQCE, IRAK2, IRF2, IRF2BP2, IRS1, IRS2, IRX5, ISM1, ISX, ITGA6, ITSN1, IYD, JAG1, JARID2, JRKL, KANSL1L, KAZALD1, KAZN, KBTBD3, KCNE4, KCNF1, KCNG1, KCNH2, KCNJ6, KCNK10, KCNK9, KCNMA1, KCNMB4, KCNQ3, KCNV1, KCTD1, KCTD12, KDM1A, KDM6A, KDM7A, KIF26B, KIF2C, KIZ, KLF4, KLF5, KLF6, KLF7, KLHDC7A, KLHL42, KLK15, KLK6, KLK7, KPNA1, KRABD4, KRT80, KSR1, KYAT1, LAMA4, LAMB1, LARP6, LBX1, LCA5, LCOR, LDLRAD3, LHPP, LIG1, LIPT2, LMCD1, LMNTD1, LMX1A, LMX1B, LPCAT2, LPIN2, LRAT, LRATD1, LRATD2, LRP1B, LRP2BP, LRP6, LRRC1, LRRC4, LRRC49, LRRIQ3, LRRTM1, LSM8, LURAP1L, LYN, LYNX1, LYPD6B, MACROD2, MACROH2A1, MAGEA4, MALRD1, MAML3, MAN1A1, MANEA, MANF, MAOA, MAP1B, MAP3K5, MAP3K7CL, MAP3K8, MAP4K3, MAP7, MAPK8IP1, MAPKBP1, MAPRE2, MARCHF10, MARF1, MAST4, MAT1A, MATCAP2, MAX, MCCC2, ME3, MED13, MED13L, MEGF6, MEI1, MEIG1, MEIS2, MELK, MEP1A, METAP1D, MFSD1, MGST2, MIA2, MID1, MID1IP1, MIMS2, MIOS, MIPEP, MIS18BP1, MKKS, MKLN1, MLLT3, MLPH, MLXIPL, MMUT, MORC4, MOSPD2, MPDZ, MPZL2, MRPL19, MRPL22, MRPL36, MRPL44, MRPL50, MRPS14, MRPS23, MRPS27, MRPS30, MRPS6, MRTFA, MSI2, MSRA, MSRB2, MSX2, MTCL1, MTHFD1L, MTX2, MX2, MYB, MYBL1, MYC, MYCN, MYEF2, MYLIP, MYO10, MYOF, MYZAP, NAA30, NAALADL2, NAPG, NAV3, NBAS, NCALD, NCAM1, NCK2, NCKAP5L, NCOA3, NDUFB4, NEBL, NECTIN1, NECTIN3, NEDD4, NEFL, NEK2, NEK7, NEURL3, NFATC2, NFE2L3, NHLRC3, NIPA2, NKD1, NKD2, NMD3, NMNAT2, NOVA1, NPAS2, NPNT, NPTX2, NR2C2, NR2F1, NR3C1, NR5A2, NR6A1, NRCAM, NRP1, NT5DC3, NTMT1, NTPCR, NTRK2, NUAK2, NUDT12, NUFIP1, NUP62CL, NXN, NXPH2, NXPH3, OAS1, OAT, ONECUT1, OSBPL10, OSBPL1A, OSBPL3, OSR1, OTUB2, OTUD1, OTULINL, OTX1, OXTR, P2RY1, PABPC1, PADI2, PAK5, PALD1, PALM2AKAP2, PAN3, PAPSS2, PARD6B, PARM1, PARN, PARP11, PARP14, PARPBP, PATJ, PATL1, PAX9, PCBP1, PCBP3, PCDH19, PCDHA12, PCDHA4, PCDHA5, PCDHAC1, PCDHAC2, PCMTD2, PCNX2, PCP4, PCSK5, PCTP, PDCD6IP, PDE4B, PDE8A, PDGFD, PDIK1L, PDK1, PDK3, PDSS1, PDZD8, PDZRN3, PELI1, PFDN1, PGAP1, PHC2, PHF19, PHF3, PHLDA1, PHOSPHO1, PHYHIPL, PIAS1, PIGC, PIGN, PIK3C3, PIK3R1, PIP4K2A, PIR, PITPNA, PITRM1, PITX1, PIWIL1, PKM, PKN2, PLA2G4C, PLAAT4, PLAU, PLCH1, PLCXD3, PLEKHA1, PLEKHA2, PLEKHG3, PMAIP1, PNKD, POC1A, POFUT2, POFUT3, POLE4, POLG, POMGNT2, POPDC3, POU2F1, POU3F1, PPFIBP1, PPM1A, PPM1H, PPP1R12A, PPP1R16B, PPP1R36, PPP1R3B, PPP1R3D, PPP2CA, PPP2R2A, PQBP1, PRDM1, PRDM16, PREX1, PRKACB, PRKCE, PRKX, PRLR, PRMT6, PRNP, PROK2, PROM1, PROX1, PRRC2C, PRSS23, PRUNE2, PSAP, PSMB7, PSMC2, PSMD12, PSPH, PSTPIP2, PTCH1, PTCHD1, PTCHD4, PTPN1, PTPN3, PTS, PXDN, PYCARD, QDPR, QPCT, QRFPR, QSOX2, RAB11FIP2, RAB20, RAB28, RAB30, RAB4A, RAD23B, RAD51AP2, RAD51B, RALGAPB, RAP1A, RAP1B, RAPGEF2, RAPGEF4, RAPH1, RASA3, RASEF, RASSF10, RBM24, RBM41, RBM43, RBMX2, RCAN2, RCBTB2, RCC1L, RCSD1, RELN, RESF1, RETNLB, RFC3, RGCC, RGL1, RGMB, RGS10, RGS14, RGS2, RGS9, RHBDD1, RINT1, RIOX2, RIPPLY1, RMDN2, RMP64, RNASEH2B, RNF128, RNF138, RNF170, RNF207, RNF217, RNF43, RNPC3, ROR2, RORA, RPAP1, RPL32, RPL38, RPRD1B, RPS27A, RPS29, RPS6KC1, RPTOR, RRAGB, RRP1, RTCA, RUSC2, S100A6, SATB2, SAV1, SCAF8, SCD5, SCG2, SDHD, SEC14L1, SEMA3C, SEMA3E, SEMA4D, SEMA4F, SEPHS1, SERBP1, SERP2, SERPINB1, SERPINE2, SERPINI1, SERTAD2, SGIP1, SGO1, SGPP1, SGSM2, SH3BP4, SHANK2, SHB, SHH, SHISA6, SHLD1, SHROOM3, SIM2, SINHCAF, SIPA1L1, SIRPA, SKAP1, SLC14A1, SLC19A3, SLC1A1, SLC22A3, SLC25A15, SLC25A17, SLC25A21, SLC25A28, SLC26A5, SLC29A1, SLC2A1, SLC2A12, SLC30A2, SLC30A5, SLC35B3, SLC35C1, SLC35D2, SLC36A4, SLC38A2, SLC39A11, SLC4A8, SLC5A9, SLC6A14, SLC6A6, SLC7A5, SLC8A3, SLC9A3, SLCO3A1, SLIT1, SLTM, SLX4IP, SMOC2, SMYD3, SNAI1, SNAPC1, SNCA, SND1, SNTB1, SNX13, SNX16, SNX25, SOBP, SOCS5, SORBS1, SOWAHC, SOX4, SOX5, SOX6, SOX9, SP140, SP3, SP8, SPC24, SPIN4, SPINK1, SPNS1, SPON1, SPOP, SPOUT1, SPRED2, SPRING1, SPRY1, SPRY2, SPRY4, SPTBN1, SPTSSA, SRBD1, SRD5A3, SRGAP3, SRSF2, SRSF5, SS18L2, SSTR5, ST18, ST3GAL1, ST3GAL4, ST3GAL5, ST6GAL2, ST6GALNAC2, ST8SIA4, ST8SIA6, STARD13, STARD3NL, STAT5B, STEAP1, STEAP3, STK26, STK32A, STK32C, STK38, STK38L, STON1-GTF2A1L, STPG1, STT3B, STX16, STXBP5L, SUB1, SUCLG1, SUCLG2, SUCO, SUGCT, SULF2, SV2B, SVIL, SYBU, SYTL2, SYTL5, TANGO6, TATDN2, TBC1D22A, TBC1D4, TBC1D7, TBCD, TBL1Y, TBX2, TBX3, TBX4, TBXAS1, TBXT, TCF7, TCIM, TCN1, TCP11L2, TENT2, TENT5A, TERF1, TES, TESC, TET1, TEX30, TFAM, TFAP2C, TFB1M, TFCP2L1, TFF2, TFIP11, TGFBR2, TGIF1, TGM3, THBS1, THBS2, THOC7, TICRR, TIMM9, TIMP3, TKT, TLE3, TLR3, TLR4, TM4SF1, TMBIM1, TMCO4, TMEFF1, TMEFF2, TMEM115, TMEM150C, TMEM158, TMEM161B, TMEM165, TMEM167A, TMEM170B, TMEM18, TMEM182, TMEM200A, TMEM221, TMEM229B, TMEM51, TMEM67, TMEM70, TMEM9, TMPO, TMSB4X, TMTC3, TMX1, TMX4, TNC, TNFAIP3, TNFAIP8, TNFRSF10C, TNFRSF19, TNFRSF1B, TNFSF4, TNFSF8, TNS3, TOGARAM2, TOLLIP, TOX2, TOX3, TP53I11, TPD52L2, TPGS1, TPM1, TRABD2A, TRAF5, TRAK1, TRAM1L1, TRAPPC9, TRIB1, TRIB2, TRIL, TRIM11, TRIM24, TRIM68, TRIM69, TRIM71, TRIO, TRMT5, TRPM3, TRUB1, TSHR, TSN, TSNARE1, TSPAN5, TSPAN9, TTC23, TTC8, TTC9, TTLL7, TTLL9, TUT7, TWIST1, TYW5, UACA, UBE3C, UBL7, UBTD1, UCN3, UGT1A10, UGT1A6, UGT1A8, UGT2A3, UGT2B10, UGT8, ULK4, UNC5A, USP12, USP24, USP38, USP40, USP43, USP46, USP6NL, UTP18, UTP25, UTP3, UXS1, VAC14, VAMP3, VANGL1, VAPA, VASH2, VDAC1, VEGFA, VPS54, VRK3, VTA1, VWA2, WARS2, WASF3, WDFY2, WDR11, WDR37, WDR4, WDR5B, WDR75, WDR76, WDR89, WDR91, WEE1, WNT10A, WNT4, WNT5A, WNT7A, WNT7B, WRNIP1, WWC1, WWC2, XCR1, XIAP, XRCC2, XXYLT1, XYLT1, YAE1, YKT6, YWHAZ, ZBTB2, ZBTB20, ZBTB44, ZC3H15, ZCCHC2, ZDHHC20, ZFAND5, ZFHX3, ZFP36L1, ZFPM1, ZHX2, ZMAT3, ZMIZ1, ZMYND8, ZNF184, ZNF217, ZNF267, ZNF316, ZNF362, ZNF395, ZNF473, ZNF488, ZNF608, ZNF621, ZNF644, ZNF696, ZNF703, ZNF717, ZNG1B, ZSCAN2, ZSWIM6, ZWINT
